Gene lists read by software from the paper's tables and supplementary files (Rummagene). Names were converted to human gene symbols, whatever the organism studied; row order is not kept.

Genes (42): ANAPC5, APC, ATM, ATR, BCL6, BLM, BMP4, BRCA2, BRIP1, BUB1B, CDC23, CDC25C, CDC45, CHD1L, DLGAP5, DRD3, E2F1, ERCC6, EXO1, FAN1, FANCA, FANCB, FANCD2, FOXM1, GTSE1, IL1B, KAT5, MCM4, MNAT1, NEK2, PALB2, PARP2, POLE, POLL, PSMB1, PSMD5, RAD50, RBBP8, SMARCA4, TPR, UIMC1, XRCC3
Column: tp2016291x3.xlsx-Suppl_Table_2-Unnamed_3; tp2016291x4.xlsx-Suppl_Table_3-Table_S3_Weighted_gene_co-expression_analysis_WGCNA_for_genes_enrichment_in_two_pathways
Caption: Click here for additional data file

Paper: PMC5438026
